Paper: PMC12546167
Gene lists read by software from the paper's tables and supplementary files (Rummagene). Names were converted to human gene symbols, whatever the organism studied; row order is not kept.

Column: 40348_2025_208_MOESM3_ESM.xlsx-ZurStadt_Solution_197085_-_Ta-Include3UTR
Genes (20): MEF2D ABL1 TAL1 ABL2 IGL IGH CSF1R TCF3 ZNF384 JAK2 IGK ETV6 ALK RUNX1 TP53 NUTM1 PAX5 IKZF1 KMT2A EPOR
